Paper: PMC7233608
Gene lists read by software from the paper's tables and supplementary files (Rummagene). Names were converted to human gene symbols, whatever the organism studied; row order is not kept.

Column: rbz030.nxml--Gene
Caption: Taq DNA polymerase (TaKaRa, China). The primers used for the amplification were listed in **Table 1**  The sequences of the primers for qPCR in the experimentALPRUNX2BMP2COL1OCNBMPR1ABMPR1BBMPR2SMAD1SMAD4SMAD5GAPDH
Genes (10): BMPR2, GAPDH, BMP2, BMPR1A, RUNX2, SMAD4, BGLAP, BMPR1B, SMAD1, SMAD5
